Paper: PMC11194312
Source: Rummagene, which extracts columns of genes from supplementary tables. Genes are given as human symbols even where the study used another organism, and not in the table's order.

Column: fonc-14-1372482.nxml-Table_3-Mutation
Genes (5): CHEK2 BRCA1 BRCA2 RAD51C BRIP1

Column: DataSheet_2.pdf-0-ABL1
Genes (12): CDH1 TENT5C BTK CTCF CDKN2C AR DDR2 BCOR FGF14 EPHB4 CCND2 AURKB

Column: DataSheet_2.pdf-0-ACVR1B
Genes (11): BCORL1 DIS3 FANCA CEBPA CDK12 ERBB2 ARAF CCND3 FGF19 AXIN1 CTNNA1

Column: DataSheet_2.pdf-0-AKT1
Genes (11): DNMT3A CHEK1 FANCC FGF23 CCNE1 CDK4 CTNNB1 ARFRP1 ERBB3 AXL BRAF

Column: DataSheet_2.pdf-0-AKT2
Genes (12): FGF3 ERBB4 FANCG BAP1 CALR CUL3 BRCA1 ARID1A DOT1L CD22 CHEK2 CDK6

Column: DataSheet_2.pdf-0-AKT3
Genes (11): BARD1 CARD11 ERCC4 CIC EED CDK8 ASXL1 CUL4A FGF4 BRCA2 FANCL

Column: DataSheet_2.pdf-0-ALK
Genes (12): ERG CREBBP EGFR FAS CASP8 CD70 ATM CDKN1A CXCR4 FGF6 BCL2 BRD4

Column: DataSheet_2.pdf-0-APC
Genes (12): CSF3R CDC73 BTG2 FGF12 AURKA CCND1 DDR1 BCL6 EZH2 EPHB1 CDKN2B FGFR3

Column: DataSheet_2.pdf-1-JUN
Genes (16): RICTOR PTEN SF3B1 RAD51D POLD1 MAP3K1 SYK XRCC2 PDGFRB TSC1 MSH6 PRKN SOX2 NBN MERTK NPM1

Column: DataSheet_2.pdf-1-KDM5A
Genes (16): TSC2 MST1R PARP1 NF1 TBX3 ZNF217 MET RNF43 RAD52 NRAS PDK1 MAP3K13 SOX9 PTPN11 POLE SGK1

Column: DataSheet_2.pdf-1-KDM5C
Genes (16): PIK3C2B PARP2 ROS1 MAPK1 SPEN TEK MTAP NF2 ZNF703 PPARG SMAD2 MITF TYRO3 RAD54L PTPRO KRAS

Column: DataSheet_2.pdf-1-KDM6A
Genes (16): PPP2R1A SMAD4 MKNK1 QKI SPOP TET2 U2AF1 RPTOR PIK3C2G NFE2L2 PARP3 MTOR LTK RAF1 NT5C2 MCL1

Column: DataSheet_2.pdf-1-KDR
Genes (16): PIK3CA PAX5 TGFBR2 SDHA MUTYH VEGFA SMARCA4 SRC NFKBIA LYN RAC1 PPP2R2A MLH1 MDM2 NTRK1 RARA

Column: DataSheet_2.pdf-1-KEAP1
Genes (16): NKX2-1 RB1 NTRK2 TIPARP PBRM1 SMARCB1 PIK3CB VHL SDHB MPL MAF PRDM1 MDM4 MYC RAD21 STAG2

Column: DataSheet_2.pdf-1-KEL
Genes (13): STAT3 SMO SDHC TNFAIP3 MRE11 NSD2 RBM10 NOTCH1 MED12 RAD51 NTRK3 PIK3R1 PRKAR1A

Column: DataSheet_2.pdf-1-KIT
Genes (14): REL WT1 MSH2 RAD51B SDHD PIM1 TNFRSF14 NOTCH2 PRKCI STK11 MYCN MEF2B P2RY8 SNCAIP

Column: DataSheet_2.pdf-1-KLHL6
Genes (16): MSH3 PMS2 SOCS1 SETD2 SUFU RET TP53 MAP2K4 PALB2 XPO1 PTCH1 MYD88 MEN1 NOTCH3 PDGFRA RAD51C
